Paper: PMC5811627
Gene lists read by software from the paper's tables and supplementary files (Rummagene). Names were converted to human gene symbols, whatever the organism studied; row order is not kept.

Column: joe-236-R161.nxml--Gene_locus
Caption: al. 2017. In this focused review, we will summarise our knowledge on PanNETs before (**Table 1**)  Genes implicated in the tumorigenesis of pancreatic neuroendocrine tumours (PanNETs) before the publication of the International Cancer Genome Consortium dataMEN1VHLNF1TSC1/TSC2PTENATRXDAXX1q, 3p, 6q, 10q, 11q7p, 9p, 17q, 20qRASSF1ACDKN2AALU, LINE1miR-21
Genes (8): DAXX CDKN2A VHL PTEN RASSF1 NF1 MEN1 ATRX
